Source: Rummagene, which extracts columns of genes from supplementary tables. Genes are given as human symbols even where the study used another organism, and not in the table's order.

Genes (76): PLD2, ABHD6, USP18, FAS, ADAR, SKP1, C1QC, TREX1, IRF7, ADA2, POMP, DHCR7, STING1, IKZF1, JAZF1, PSMA3, SH2B3, ETS1, RNASEH2C, CR2, BANK1, C1S, SAMHD1, C4B, C4A, FASLG, PSMB9, PRDM1, POLA1, IL10, RNASEH2A, RIGI, PSMB8, ZFP90, IFIH1, LYST, RNASEH2B, PSMB4, IKBKE, FCGR3B, SOCS1, PTPN22, DNASE1L3, NCF2, C1R, C1QB, IL12A, LBH, ACP5, STAT4, FCGR2B, BLTP3A, SLC15A4, LYN, BLK, PRKCD, SMG7, TYK2, DNASE1, SPRED2, ITGAM, RAD51B, WDFY4, C1QA, FCGR2A, NEIL3, CSK, TNFAIP3, TNIP1, IRF5, TLR7, NADSYN1, UBE2L3, IRAK1, ISG15, PXK
Column: 41467_2019_10242_MOESM4_ESM.xlsx-Sheet1-Supplementary_Table_2_List_of_76_SLE_and_T1_IFN_associated_genes_and_the_frequency_of_their_rare_variants_by_cohort
Caption: We generated a list of all identified lupus-associated genes including all monogenic causes of SLE10,19,**2**  Supplementary Data 2

Paper: PMC6525203
